Paper: PMC5003998
Gene lists read by software from the paper's tables and supplementary files (Rummagene). Names were converted to human gene symbols, whatever the organism studied; row order is not kept.

Column: ajas-29-9-1353.nxml--Traits
Caption: SNPs cause significant changes in protein structure enabling it to cause Hanwoo hair coloring (**Table 4**)  Summary of genes containing SNPs associated with traits in other breeds of cattleYellow hairMilkABCG2NOD2MarblingEGFSLC2A2ASAP1ME1RUNX1Tenderness/juicinessLEPLEPRTTNSCDMAP1BNCKAP1LIGFBP5MTPAP
Genes (15): NOD2, MTPAP, SCD, RUNX1, MAP1B, TTN, ASAP1, ABCG2, IGFBP5, EGF, NCKAP1L, ME1, LEP, SLC2A2, LEPR
